Paper: PMC3076198
Gene lists read by software from the paper's tables and supplementary files (Rummagene). Names were converted to human gene symbols, whatever the organism studied; row order is not kept.

Column: v1.xml-Table_2-Gene
Genes (14): IDUA F8 ATP2C1 AVPR2 SMN2 RP2 PKD2 ATM CTNS PCDH15 SMN1 DMD CFTR KCNA5
